Source: Rummagene, which extracts columns of genes from supplementary tables. Genes are given as human symbols even where the study used another organism, and not in the table's order.

Genes (6): C22orf42, KIAA0319L, HIBADH, GFRA2, IARS1, SLC12A7
Column: sj-docx-1-gae-10.1177_25168657221126314.docx-0-Gene
Caption: sj-docx-1-gae-10.1177_25168657221126314 – Supplemental material for Stress Overload and DNA Methylation in African American Women in the Intergenerational Impact of Genetic and Psychological Factors on Blood Pressure Study  Click here for additional data file

Paper: PMC9554129
